Paper: PMC6851141
Source: Rummagene, which extracts columns of genes from supplementary tables. Genes are given as human symbols even where the study used another organism, and not in the table's order.

Column: 41467_2019_12515_MOESM3_ESM.xlsx-SuppData2-nearest_gene
Caption: (or their proxies in linkage disequilibrium (LD)) are expression quantitative loci (eQTLs) (Supplementary Data **2**)  Supplementary Data 2
Genes (7): BACH2, BCL2L11, CDK6, GPA33, LPP, PPP1R12A, TSLP

Column: 41467_2019_12515_MOESM3_ESM.xlsx-SuppData2-exp_gene
Caption: (or their proxies in linkage disequilibrium (LD)) are expression quantitative loci (eQTLs) (Supplementary Data **2**)  Supplementary Data 2
Genes (29): ACSL6, AGO4, ALCAM, BACH2, BCL2L11, CALHM1, CDK6, DHRS3, EIF4E, GATAD1, GPA33, HEY1, ILDR2, ILK, IRF1, KRIT1, LPP, NRG1, OTOGL, P2RY13, P4HA2, RAD50, SLC22A4, SLC22A5, SORT1, TADA1, TDP2, TOM1, UBE3A

Column: 41467_2019_12515_MOESM2_ESM.xlsx-SuppData1-nearest_gene
Caption: locus with disease-associated variants in linkage disequilibrium from the NHGRI GWAS Catalogue (Supplementary Data **1**)  Supplementary Data 1
Genes (5): BACH2, BCL2L11, CDK6, LPP, TSLP
